Gene lists read by software from the paper's tables and supplementary files (Rummagene). Names were converted to human gene symbols, whatever the organism studied; row order is not kept.

Genes (801): ZMAT2 PLOD2 EPS8 PDP1 OTOP1 SLC6A4 TEF RRAGA EYA4 OSBPL5 LDHA COL27A1 GJA1 ZFAND6 LYRM1 ILF2 SNRPA1 MYL12A DBI HSPB8 IGFBP4 ITPRID2 GRIA2 LEMD3 GNPAT SDHAF1 SAMD12 SLC5A3 ATG4A PDE3A METRNL AVP KREMEN1 CSE1L ACYP1 PPL DCAF5 G0S2 KIAA1143 SMS MIF ASPNAT NDUFAF8 NAA40 VWA1 DRG2 PTPRZ1 ZFP91 SEC11A RGS9 KIAA1549 DNAJA3 FAM110C DAPK1 MT-ND6 H4C2 CEP41 ATP6V0B DYNC1LI2 FNIP2 PLOD1 AZIN1 ABCE1 MAPKAPK2 SELENOS ADGRV1 GPR162 PITPNB BTBD10 CACNA1B EGR1 EPB41L2 INSIG1 SHTN1 MESP2 SPIRE1 TNNC1 TPST1 RRAS2 CHRDL1 ATP8B4 SLITRK2 UBE2Q2 DGCR6L PDGFD CPAMD8 NABP1 RAVER2 LAP3 CNTN3 MAGI3 SLC1A3 TJP1 UBE2H ACSF2 FRG1 PPM1K INHBA MAP7 PARL CFAP20 COPS4 RPS6KA6 MYH9 STMP1 KHDRBS2 NELL1 PLK2 MARCKSL1 PHLDA2 CNN3 LYSMD4 SIAH1 CLDN8 BCAS2 SLC23A2 HEBP1 POLR2L CAVIN2 CREG2 TRPM7 SOD3 NCAN PCDHGC3 CD151 TSPAN4 SLC9A4 FAM184B GRAMD4 ZBTB42 AUTS2 HECW2 RAPGEF2 SRF USP16 RGS11 KLHL9 GLB1 DPP10 RRM1 CRISP2 PRKACB THAP4 PRLR FLNB ZNF512 PMS2 EHD3 TTC32 TNNC2 GLRX5 FNTA MMEL1 PRPSAP1 P4HB CNOT2 CNIH1 GRAMD2B OAT SERPINE2 OSMR MAP1LC3B WSCD2 RPL27A EXTL3 KCNJ15 RAB6A NOP53 GADD45A IFNGR1 DPYSL3 GEMIN2 TMPRSS9 PDE10A DENND3 LSM5 SPOCK1 GNG10 SOCS4 JMJD1C NUS1 PGM1 ZBTB18 GABRG1 LSM6 CORO2B SAT1 PGK1 MYO3A KRT7 SMAD6 BPGM GSTT1 F3 RIOK3 HAPSTR1 TMEM14A RAN UPK1B PHLPP1 PCP4 ANGPTL1 SRSF5 RPS26 PER2 GEMIN6 NR2F1 SLC24A3 MAPK9 SNRPE SPTSSA GID4 CETN3 TTLL10 FKBP1B SPSB1 HEY1 GPI MTFMT SESN1 CLIC5 PCBD2 CYFIP1 REEP5 IRF1 NDUFS8 PIEZO2 CDC42SE1 CEP162 NEURL1 GLUL PITPNM3 CFDP1 DIO2 RASSF9 CRACDL SPA17 MYO16 FAM234A PSD3 PENK EPB41L4B COX17 DYNLL1 KAT6B RERE ETV6 MT-ATP6 LARP1B RILPL2 MT-CYB EBF1 SERPINF1 HMGB3 ADGRG6 SF3A3 KIAA1671 TFAM MT-CO1 AKAP8L TMEM255B FAM169A BAMBI HLF HSPB9 DNAJA4 CAVIN1 OTOL1 ABI1 PEBP1 FN1 UBB RPS29 PFDN4 RWDD1 GOLGA4 RHOV ATOX1 FLOT1 SFXN3 GTF2B VIM PEF1 SRPX ID3 ACTB ETF1 SNX14 POLR1D COL1A2 SRGAP2 IPO5 FGFBP1 IFT20 GNG5 MTCL1 DOHH BCAP29 TMPRSS3 TMEM213 CISD2 CEP20 DUSP1 TNC TRPM3 PHF5A NDUFS7 HSPA2 RBM25 DENR TLE1 EPCAM GLRX2 SALL1 BTBD8 GNAT2 NR4A3 EIF1B TMEM243 ATE1 TMEM167B ATP6V0A1 RCAN2 SEMA3C SEMA3D ELOVL4 MAP2 MAP10 CAST FBLN7 DUSP16 KAT2B PIGF COPG2 MRPL54 TRAF3 RBM38 MTIF3 ID4 FOXG1 HEG1 CCDC92 TIMM13 LCAT SACK1D JPH1 CRABP1 LOXL1 TSSC4 SREK1IP1 NIPA1 UGCG SLC25A1 SNAPC1 PTPMT1 SMIM11 CSRP2 POU3F3 NTRK2 GGT7 TUBA3E PPIL4 ADAMTS17 TM2D2 TSPAN6 PGM2L1 H4C9 SLF2 TEX10 MCFD2 HPGDS SIK1 PSMC1 PSMB4 DPP6 MRPL2 CAPRIN2 IQSEC3 SFRP2 EMP1 NEXN H2AJ ADRM1 MRPS34 CD109 ACTA2 SDHB CLTCL1 TACC2 LY75 IL1RAPL2 GADL1 NFKB1 HOOK1 SDF4 AARSD1 IFRD1 MT-CO2 FNDC10 TMEM18 PIK3R3 ACBD7 CD24 SDC4 CXCL14 DESI2 OTOG RNF34 KIFBP RAC3 SCD5 CHMP4B HMBS SH3BGRL NME7 ACO1 FAM89A PCNA KANK1 PGRMC1 POLR2E POLR3B SSX2IP PTPN2 GPC1 TXNDC17 HS2ST1 F2RL1 KLHL5 CDC14B DYNLL2 ISL1 NRAS VCP SOX21 CIAPIN1 MRPL17 MARCHF6 GATA2 PCM1 SLC22A5 SDHAF2 GAK OCM COCH EMX2 ERBB4 LAMTOR5 FDFT1 NKX2-2 UQCR10 H3-3B MTDH B3GNT2 TIPARP AHNAK2 CCNL2 H4C4 TMEM229B CNOT6 GSN CDC73 CKB ARF1 CDH8 OPA1 DKK3 USP14 SH3BGRL2 PPM1H PTTG1IP SAP30 ACSL4 IST1 SKI NR2F2 FXYD6 HOPX GOLPH3 OC90 PPP2R5C ATP6AP2 STC1 ID1 MXRA8 IFT74 CCN1 H3C10 MPZL1 CXCR4 JPT1 ANAPC16 IQGAP3 TGS1 PTMS SORBS2 DRG1 IFNGR2 TP53I11 PECAM1 WDR3 TMEM164 SNRNP25 PLEKHO2 NPR3 TMEM131 CPSF3 NICN1 SLC17A8 RNF217 SLC35C1 GTF2F2 NCALD TECTB TPMT SNW1 MRPL50 RPL7L1 SKIC3 MATN4 MRPL28 IDH1 LRRC73 CHSY1 PRKAR1A ZFAND5 RPS6KA2 HAGH SLC1A4 TTLL7 COMT CTSA CDK7 CYRIB ZFAND2A PLCD1 HS3ST1 ALDH18A1 GPT2 TMED10 SOX8 MBOAT2 MEX3B AGPS GFPT2 LSP1 GRK5 FREM2 HTATSF1 KLHDC10 SNX5 PMP22 BACE2 NID2 CREB5 RNF146 IL12RB2 SMOC2 MICAL3 TCFL5 FZD3 RBMX CALB1 JAG2 ATF3 OSBPL1A ARHGDIG OCA2 PUM3 SUMO3 RGS2 PRELID1 CENPV UST KAZALD1 ABHD13 PRNP HADH TAOK3 INPP5B CALD1 TBX1 SERPINI1 MT3 SNTB1 PPIB KRT23 ATOH8 CLK3 RHPN2 MPZL3 DAG1 NPPC DOP1A TMEM132B CERS5 ID2 SESTD1 FAM13A EGLN3 FGF10 TIMM10 GAS1 MT-CO3 NFU1 TMPRSS7 GLIPR2 NSMF HEY2 UBE2G1 RUVBL1 ELOVL7 MMP2 S100A10 PIWIL1 KCTD12 SMIM12 SLC16A6 HBEGF SVIP UBE2D3 LRP11 SGTA RPL36 IMP4 CTBP1 SNAP91 NARS1 MRPL57 MEGF9 PKD2 SLC6A5 POLD4 TMEM208 DST RBPMS HAS2 RPS12 GATD1 UBA2 ARSJ PLEKHG1 PDGFB COL1A1 CITED4 CMTM4 TLE5 LDAF1 RAF1 ADGRL3 OTOGL FOXP1 YPEL1 SCNN1A MBNL3 RFC5 SRP9 VILL RPA3 APC COL14A1 SDC2 IDI1 SMAP1 ZNF318 DPY19L1 RBFOX2 PSMC6 BNIP1 TMEM38A POFUT3 DIP2A KANSL1L PFKP TGFBRAP1 CUTA CIB2 TWSG1 MFSD6 NDUFA2 UBA5 EWSR1 RAB11FIP4 SET BASP1 LTBP2 MAP1A UBA3 PRR15 TCF24 ZNF593 LCORL MAP1B GTF2H5 ERO1A SNAPIN SS18 COBLL1 NREP RPL37A STRN ELOVL6 ALDH3A2 CFAP36 BMP2K COL9A3 ARHGEF4 RBM24 TMEM47 DHRS7B DSP SLC9A8 NME5 RIPK3 HNRNPM FGFR2 SNRPD1 SAR1A BZW1 ATP6V0E1 KRT20 EIF3L BLMH CRACD MRPS26 DPYSL2 BEGAIN CALB2 FRZB ANKRD9 PPP1CC MDK TUBB6 TCOF1 MED27 MED12 SUMF1 CD164 COL6A1 TMSB4X SNRPC FGFR1OP2 RRAD FGFR3 AXIN2 MPC2 SLC68A1 VPS37B HVCN1 PER3 GGH ATP1B1 COX7A2L GNA11 XBP1 STAM2 HSD17B7 TIMP3 AMOT STARD10 DNER PMM2 LONP2 PAPSS2 S100A6 MYO5C SLC38A1 COX8A IGF2R AFF3 MRPS17 DNASE1 SLN HMGCR CA9 HMGN4 PHLDA1 IGFBP7 RTN1 UCHL1 IL13RA1 CUL3 CD82 VTN CHMP5 FYCO1 HTRA1 CD164L2 OGT NKAP P2RY2 CYTL1 PPP1R3E GOLGA7 SLC25A29 CHCHD7 FBXO32 SSR3 APOA1 RORB VDAC1
Column: mmc4.xlsx-2vs4-gene_short_name
Caption: expression, and arrows indicate CD44 expression. Scale bar represents 50 μm. See also Figures **S3**  Table S3. Dataset for differentially expressed genes between SC-cluster 2 and 4, between SC-cluster 3 and 4, between SC-cluster 2 and 7 and between SC-cluster 4 and 7 corresponding to Figure S4 and, related Figures 2C, 2D, and 2G

Genes (637): NFS1 MED6 NCOA7 YPEL1 ISL1 CYB5A SMAD6 SNTB1 SOCS4 NRBP2 PLOD1 COA3 ATP1B1 MRPL41 DNM1 ZNF512 EMP1 PTN PPP1R8 STMN1 FAM110C SREK1IP1 MARCKSL1 GGT1 BACE2 AUTS2 BPGM CHRDL1 RPA1 HAS2 CSTB OSBPL5 SLC9A8 YIPF3 ANXA8 COL1A1 PTPRZ1 TMEM255B MIF ADGRL3 B3GAT2 PGRMC1 HPF1 SNF8 HOMER2 MMEL1 CLIC5 PLOD2 PTPN2 ANKRD17 MRPL33 CCDC34 OSBPL1A GPC1 SUDS3 SEMA3C CUL3 CLTCL1 MKNK2 ARPC4 ARPC5 EGR1 MRPL57 TMEM237 GRIA2 GRB10 STARD10 NOTCH2 DECR1 RBPMS PRLR WNK2 ELOVL7 AKAP12 CRACDL RRAGA NPHP3 MLEC YWHAG SLITRK6 UBA5 PON2 OC90 PTPRS BTNL2 TSPAN6 RASA3 SMOX FADS1 MYL12A EIF4A3 POLR2L RAB3IP PDGFD UQCRQ RPAP3 SRXN1 MAP4 TSPO SNRPE CAPRIN2 MTA1 TMEM151B APMAP TMEM213 RCAN2 IFNGR1 PSMA7 PTRH2 POLR2E CACNA1B FGF10 ITPR2 ELAPOR2 ACAD9 HSPB9 ZBTB38 NR2F1 PAPSS2 ITPK1 MYC CRACD SVIP ADGRV1 UBA2 GTF2A2 ANP32A MED28 FGFR1OP2 LURAP1L C1GALT1C1 EGFL7 OAT RARB ASPNAT CRYBG3 VPS50 ALDH1A3 PIK3R3 NPY TXNRD1 POLB USP24 POF1B NRBP1 SNAPIN CLDN8 PTTG1IP TNNC2 CNN3 PLEKHG4 OCA2 AGR2 SPCS1 XBP1 LGR5 JDP2 SMIM11 PPP1CB NRP1 DAP BNIP1 HIKESHI FKBP7 SGCD TNFAIP8 TAPBP ZNF318 S100Z F2RL1 MRPL22 ATAD2B HS3ST1 DENND4C FUNDC1 NTMT1 ZCRB1 DHRS7 OLFM1 KREMEN1 FGFR3 GOLPH3 TOLLIP MFSD6 RALBP1 HACD2 RTN1 GNG10 DCAF5 CREG2 RNF34 HBEGF TIMP3 MOB4 PHB1 HNRNPM CCN2 DNAJA4 DUSP1 FAM174A TRPM3 SDC2 RFC5 UCHL1 HEY1 SP3 TAF3 LY75 PHKG1 ACTR3 POLR1D MRPS10 NTNG1 SYNM GPR162 NFKB1 ATE1 ABCE1 SIK1 MAPRE2 ANKRD11 PPIC CDKL5 PLEK2 REEP5 CACNA1D DENND3 ACSL4 VTN ARID1A CDV3 GSN OTOP1 MRPS23 ARG2 TTYH2 QDPR KIAA1549 CHCHD10 FOXG1 SRA1 ELF2 RFTN2 EBF3 SLC25A6 PIGC TRAFD1 ACYP1 SERPINF2 TMBIM4 TRIAP1 NEXN HMGCR ZMYND11 ATG4A RWDD1 KIAA1671 ADCYAP1 SDHAF4 CITED4 PCSK5 CD24 SEC13 CTBP1 HADH CD164L2 CREB3L2 DGCR6L GABRG1 PDE10A RBFOX2 PHLPP1 NPPC OTOA CA9 PDE1C TPST1 NEURL1 NUDT21 FBXO32 SNAP91 SORBS2 CALD1 TWSG1 TRAPPC3 DYNC1I1 PPP1R7 SMS PRNP PMS2 MPZL3 RGS3 BASP1 NDUFB10 IFRD1 NEDD4 MPG PARP1 LNPEP PDGFB WSB1 EMB PENK FLNB SH3BGRL EEF1E1 IDI1 NOP58 PIGP NREP S100A10 PER2 GOLGB1 RAB19 TMC2 STK38L MRPL50 SNRNP25 PSMD6 ASB7 HSP90AB1 GGT7 SEC11C TBC1D20 M6PR HSP90B1 NECAB1 PPP1R15B TAOK3 ACTB ZDHHC3 BZW1 COL1A2 HOPX COQ8A MEAK7 TES OTOG GFM1 FBXL3 CHSY1 HNRNPA1 CIB2 PTMS SKIC3 THYN1 SYS1 KANSL1L ID2 VRK3 COL11A1 SNRPA1 OSBPL8 NDUFAF8 MANF NEBL NDUFA7 RAVER2 SSR3 INTS6L SLC17A8 HEMK2 NFKBIA CWC15 PRKG2 TBC1D9 SFRP2 ZFAND2A SOD3 MDH2 ID1 XKR6 TEF ACSL3 CCN1 RIPK3 SLC23A2 GRAMD1C LDAF1 SAR1A SRSF5 TECTB ARL3 MSMO1 ABHD2 OGT CTSB KLF5 ARL6 RHOB UPK1B SLN PAQR9 C1orf167 PBRM1 FGFR2 MRPS15 OLFML2A ANXA2 MEX3A ARL5B RGS2 BAMBI CDC42SE1 WASHC2C PTAR1 SALL1 AFTPH PSMD12 AGRN CDC73 SESTD1 SOBP TNNC1 AHNAK2 SKI MRPL48 PDE3A OSMR ARC PLEKHB2 TXNDC17 DPY19L1 HEBP1 ENKUR BMP7 SLC43A2 ACSF2 BCL6 KCNAB1 SUCLA2 ATOH1 RAB1B KRT7 CXCL14 LUC7L2 POU3F3 GALNT3 TMEM229B NR2F2 TMEM38A PRDX4 ECM1 SINHCAF TIPARP PKD2 AXIN2 MAN2B2 CREG1 MAGOH NIPA1 METRNL HPGDS CCT7 H4C4 ZDHHC20 POFUT3 DNASE2B RAPGEF2 KRT20 SDC3 HIPK2 UROD FBXW11 WDFY3 WNK1 EBAG9 HID1 CSRP2 ACOT7 TMPRSS9 TRAPPC2L CRABP1 APOA1 CYTL1 TSPAN7 SRP9 TM2D2 DHRS7B MYO16 CYP1B1 CCDC92 SCD5 FBXO33 PUM2 BOC NCAN PPM1B ATF6 AIFM1 FGD3 TMEM132B SDHAF1 SMOC2 GADL1 CMTM4 GAS2 SLC44A3 STX18 PPP1R21 KIAA1958 RPE ADIPOR2 MT3 CCSER1 TIMM17A NRXN3 FKBP1B TM6SF1 INTS9 NUS1 SSX2IP TMEM14A MDK RMND5A PIEZO2 TNC LINGO2 CCNL2 FRZB PCDHGC3 SF3B5 LRRFIP1 ZFAND6 SELENOS TMEM243 RPS6KB1 DUSP7 H2AJ EED OCM AVL9 FAIM2 MNAT1 TNFRSF6B ITSN1 EIF1B GHITM LDHA COPS9 NAPEPLD MBNL3 GADD45A UBE2B FGFBP1 FRG1 BMAL1 NELL1 EMC7 CSRNP1 RPS15 MTCL1 DYNLL2 PGK1 MMP2 HMGCS1 CAPZB TSPAN4 PLIN2 TMEM184B TIMM10 DPCD OTOL1 SCAF11 CRISP2 RAP1B CNIH4 MRPS17 SGPP2 HDDC2 AGR3 MTFMT DENR MBNL1 SDC4 USH1C SURF6 TIMM13 LSP1 NME7 KRT23 ADD1 TRPM7 MRPL28 PDHB PRDX1 HDLBP ITPRID2 PHPT1 GJA1 ENTPD1 FAM3C GTF3C6 SOX21 MYL6 TOMM7 PDCL3 CTSA COL6A1 PIWIL1 EIF5B UBE2D1 GPAM CTTNBP2 GLUL EBF1 MRPS16 FAM13A ROPN1L TACC2 TIMM44 HEY2 KLHL9 SNX4 RNASEK PLCD1 CTSV CHMP6 STC1 MPZL1 PCP4 EHD3 GPRC5B MAPK1IP1L ZNF593 POLA1 CISD2 SLC68A1 STC2 OTOF UGP2 NDUFA8 DSP JTB RASSF9 SELENOK CUL4A
Column: mmc4.xlsx-3vs4-gene_short_name

Genes (1538): PTPN3 PCGF3 RGS20 CASC3 FARP1 NEDD9 TIMM9 AP5Z1 SMDT1 CD47 ITPRID2 BAZ1A SLC24A3 KDM7A SUB1 CUX1 KLF6 CCNG1 PLEKHM2 HPRT1 FBXL14 CALML4 RAB18 SOWAHC ELOC SAT1 SRSF11 ABHD17B MMP15 PSMD7 MRPL42 ING5 CKS1B EIF2B4 SMARCD1 DGKZ CTPS1 TET3 YPEL4 MAP1A PGM1 ERRFI1 PIN1 RUFY2 SMIM20 NAA50 ACSBG2 ITGB5 ATOH1 ABRAXAS2 SLC38A10 UBXN4 RPL12 PLEK2 CDO1 TES TMEM38A PLEKHA3 LTBP1 SLC35E4 ABCC4 UBE2G1 ADAMTS1 CHTOP TESC PTCD3 SUMO3 YPEL5 FZR1 SPEF2 TIMCC CCDC93 DSE TGS1 POMP DESI2 AAMP KIAA0930 ANP32A CDC37L1 H3-5 NT5C3A PUM2 NSMCE2 TVP23B AFDN ENPP1 TUBA4A PUF60 SEC61B RAB2B TLNRD1 GNS KAZALD1 PPM1D BCAS2 PPIL1 PRRG1 RBM17 GPBP1L1 COA6 PAK3 CISD2 BTF3 CREB5 KRT18 CD44 SEPTIN7 GARNL3 ACOT9 HLF PEBP1 FOSL2 HNRNPH3 COX7B MYO9B CUTA LDHA UBE2D2 RIPK4 CWC15 UTP4 SSBP1 EXOC5 MPZL3 BRIX1 MCOLN3 EIF2A PPRC1 FBXO42 PGAM5 FSD2 BLCAP HES4 ERP44 PNO1 UCHL1 ACSL4 PDGFA ELAC2 ARL6IP1 MRPL30 RPS6KB1 PSMD6 PDPK1 RPF2 LONP1 S100A11 NXT2 ID1 KREMEN1 TMEM167B MT-ND1 PSMC5 ERBB4 TRABD2B MORC3 MAP7D2 SLC2A1 MRPL27 PAPSS2 APP PPP4R2 EIF3B TACC3 CMKLR2 CCDC59 ABHD12 MIA2 SLC9A8 PPP1R2 COPS3 WSCD2 BACE1 CLINT1 SERINC2 DDIT3 DERL2 VWA1 EEF1E1 DCTN3 AEBP2 SFRP2 KLF5 EIF5A2 SDCBP MRPL12 AMY1A TMPO TMEM183A VAMP2 SRFBP1 NIFK RGS2 SCAF4 CAMK2N1 IRS4 SF3B3 RXYLT1 BBIP1 CHMP1B EFHD2 TENM3 HERC4 NUP153 NFYB PLPPR1 HNRNPK RNF44 ID4 MRPS31 HES1 TECTA VEGFA MET NUDC HEATR1 ARPP19 VPS37C DSN1 BTF3L4 CNOT7 RBM15B GLS IGFBP7 DDX49 IRS2 POLR3H CNOT12 RORB SNX7 MAP1S EED GADD45A FHOD1 TIMM21 IER3IP1 ARF4 ROCK2 SUPV3L1 PSMD9 SLC39A6 POLR1F DBNDD2 EDF1 GAR1 KAT2A ATP5PF SIVA1 RPAIN RBSN LSM5 COA5 RGS9 CDC14A HSPA2 LRRC59 CCT6A NUFIP1 DDX55 ITPRIPL2 PAQR8 IFI27L2 TOX3 BTBD8 B4GALT5 IL1RAPL2 SDC1 BCCIP PAM MLC1 TTLL12 SLC16A6 NUBP1 ELL2 NTPCR RAB4A BCAR1 PLBD2 GPX3 FOXG1 NUP214 ATP2B1 TKT TET2 UTP18 PITPNM3 KHDRBS2 SNRPA1 DBF4 CMSS1 CCDC90B DNAJB4 PDIA4 PSD3 SDHAF2 METAP2 SRPK1 FAIM2 PRPF38B CISD3 AGMAT CCN4 POLR2E GRB7 CDCA7L CDC42EP4 EIF3G LRRN4 IGSF9B KRIT1 PLCB1 COL24A1 RPL19 LRPAP1 ALYREF BDH2 LIMD1 ING4 DEDD SRSF3 HNRNPA1 PPP1R3E B3GAT2 WDR75 CAMSAP2 ITCH SRM AP3S2 DNAJA1 YIPF3 KCNJ15 PIWIL1 EHD4 GRPEL1 KRT7 USP15 MRPL21 EMX2 TEF PRSS23 BMS1 COX7A2L ELF3 BZW2 COXFA4 JAG1 ANKHD1 PSAP SLC4A4 ISCU TECTB C9orf85 NR4A3 DUSP8 SKI COQ8A EIF3I GCLM BAALC MUC13 PABPC1 NUCB2 SPATA7 RAB11A ISL1 RSRC2 ROPN1L EIF3H PPP1R9B SMIM12 PLEKHG1 CCDC174 SPSB1 SOCS6 CDC5L AFF2 SYNGR3 HPGDS PRKX XBP1 UBE2D1 COL11A1 INPP5E WAC IFITM3 POLR1C MRPL24 PTPRZ1 ZSWIM5 DOHH S100Z VPS50 PDAP1 ADM SQSTM1 MEX3B MEGF9 MFGE8 CNOT1 TARS3 SLC25A14 SNX5 ANO5 MDM4 ZNF598 SLC25A29 ZBTB34 ARID5B PSMB1 SRP19 TBP TMEM14A SRPRA APLP2 CHMP5 SRPX COPS9 MOB2 MCTS1 KPNB1 COMT ZBTB46 GRK5 LETM1 POLR1E MPZL2 KLHL21 EBAG9 GATAD2A PLD1 COX6A1 PLCH2 PMP22 GATA3 LIMCH1 ZNF593 CAPRIN2 EGLN3 IQSEC3 CERT1 CCDC43 AUTS2 AGPAT3 ACYP2 PUM1 RGS3 MTSS1 PROS1 PTPMT1 TRIM47 SRXN1 RPL37A UTP11 ESRRG SORL1 PRDX4 NOLC1 SRF UBE2L3 STC2 UQCR10 ATOH8 ARHGEF12 LCAT IRF6 PITRM1 CD82 EIF2AK4 SRSF7 SECISBP2 MCFD2 SLC66A1 RSL1D1 BPGM EHMT1 AKAP8L COX17 FIP1L1 RTN4RL2 BTG2 MGST3 SPAG1 WASF2 EIF2S2 TCF25 EIF4A3 IFNGR2 DHX38 SLC48A1 PSMB3 EXOSC8 CNN3 EXOSC9 TMUB1 NIP7 ATOX1 BRD7 GSTA2 EIF4E2 UBR7 PRPF19 NFIB C1QBP SUV39H1 INPP5B PCBD2 PRKAR1A OTUB1 BUB3 TPST1 HTATSF1 KMT2E RANBP1 SMARCA5 NPM1 MAPKAPK5 EMC6 PAK1IP1 SLC35E3 ELF1 ATP5ME CDC27 CHCHD4 CLTA GPN2 KANK1 DNER ABCC8 MGST1 KCTD20 YWHAB IBA57 HSBP1 PELI1 MGMT HMGN4 FSCN2 S100A1 PTRH2 SCAF8 MED12 EGR1 ZNF536 S100A10 PASD1 CHP1 PRR15 HSF2 POFUT3 DDX27 MOB4 UFM1 RARB ELOVL4 DOT1L BMPER VCP CHCHD1 LYPLAL1 ARIH1 UPRT PPA1 THOC2 SNX9 GRHL1 EPHA2 TTF1 BCL2L1 PFDN4 ID2 KDM2A PWWP2A CREBL2 AFF3 EIF2AK3 ALG5 BHLHE40 NOL9 ALCAM SNRNP27 GLUD1 GOSR2 PKN2 ILKAP CAD CTNNBIP1 COL27A1 BUD23 SFSWAP PHF21A B4GALT4 MRPS18A RPS6KA2 CBR1 ANXA8 MCTP1 NOB1 CLN6 CCN1 AP3S1 SULT1B1 ATXN2 PPME1 MRPS9 ILK CETP UTP25 RBBP8 GPR162 COPS2 PECAM1 BAK1 TOB1 SOX21 SLC23A2 DENND2C PAXBP1 RAB8B NDUFA1 NOP53 SVIP PRPF3 NDUFB1 EGFR IARS2 TRIB2 ITPRIP TEAD3 METRNL IMPDH2 LSAMP TPD52 ATP6V0E1 MEMO1 ARF6 IKBKB COL4A2 HBS1L SNRNP48 EPB41L2 BSG MAFF PER2 TP53TG5 VPS37A PPID LY6E SLC38A1 TJP1 MDN1 BMF NUFIP2 NRBF2 COX15 STX2 RPL22L1 LCOR RMDN3 TSR1 SH3GLB1 STMN1 HSPE1 XRCC5 FGF14 RAC1 DENND4A NCALD FGFR1 BTG1 RDH10 IST1 EXT1 PPM1G DNPEP NOL7 CLCA2 KNOP1 CEP41 DAG1 SLC13A3 DOK4 SLC35G1 LSM12 PNRC2 TTBK2 DDX24 NSRP1 BEND6 NFIA RFC4 SPTAN1 MICAL1 ADGRG6 RIMBP2 NTMT1 COBLL1 PGLS MTX2 POF1B AKIRIN2 ECM1 FAF2 KDM6A JPT1 PACC1 UTRN CRIPT TFG FGFR3 VIM NUP155 ATP5F1E PGD TXLNA NCBP1 ABCE1 PTPN14 HNRNPR TUBB6 ATP6AP2 TPT1 SMNDC1 TMEM47 S100A6 KLF10 AURKAIP1 PRPSAP1 RPS15 TRPC4AP TCF7L2 DACH1 PPP2R5D RUVBL1 ERCC3 IPO7 POLR1A CENATAC UTP23 ITGA8 SMOC2 PALLD SMAGP RAN PTPN12 CDKN1A NCKAP5 IFT74 PSEN2 SUPT6H TMT1A ZCCHC17 TDG PRELID3B SEMA3D FXYD6 NR2F1 RYBP SPCS1 RRAD ABRAXAS1 LAMP5 RNH1 GATD1 KLHL9 GAP43 PARD3 CCT5 NUCLEOLIN ASF1A RBPMS AARS1 COL4A1 PODXL RBM39 MAGI3 RPF1 MAP7D1 SMAP1 SLIRP EIF3L PIGK ARHGEF4 PARP16 REEP1 SCG3 PSMC1 CFAP97 NONO PPM1B SNAPC1 RPAP1 SRSF4 MARCKS ATP2B2 CHCHD7 NDRG1 CHMP4C UBQLN1 MAK16 PCMTD1 WDR43 MRPL34 RRP1B MPHOSPH10 FKBP1C PTGES3L OCM GRAMD2B TWNK NRARP NCBP2 CAST UBE2I BHLHE41 BEND3 RRP9 AGR2 SCD5 CREB3L2 PTBP2 LGALS3 SLC41A2 MRM3 ACVR1 RPIA HSPA9 TRIP11 ATP2C2 HMGN3 MARCHF6 TMEM203 CLSTN1 RBM7 DCP1A ARHGAP10 DUSP1 COL9A2 GNPDA1 FADS2 AGR3 SNX3 CHMP2A MICOS13 SNAP91 DHRSX SALL3 NMT2 MSRB3 RIOK2 CDKN2AIP GLIPR2 TNFRSF6B PLOD2 STMP1 PMEPA1 OGA OSER1 UPF3B CST3 HEY1 POLRMT ELOVL6 DOC2B ETS2 CLK1 SOCS4 RNF19A FXR1 TMEM138 NOP56 EXOSC2 SMARCB1 RAD21 PAQR3 PPP1R12A TMSB4X DYNC1I1 DNAJC2 ABLIM2 ACBD7 ATXN7 MPC2 CTR9 SMCHD1 ARL4C PDE12 CIB2 CRACDL LATS2 TRAF3 SLC9A4 NDUFS8 ATP5IF1 MIER3 ADRM1 SEC31A SLC6A4 SNRPD1 NDUFA8 EXOSC1 TIMP2 KAT7 DDIT4 GPATCH4 DYNLL2 TRAK2 PLS3 UTP20 NXN RPE SMC3 MAP3K20 FAM13A SSBP3 SNAP47 ATF4 SLC12A4 GMPPA MATN4 USP40 FAM171B ATPAF2 EYA1 DKC1 ERGIC1 LAMP2 SBNO1 SRGAP2 CUL4B HS3ST1 PHC2 CD151 CAB39 FAHD1 BAZ1B STK39 GJB2 PTPN11 LLPH LRRC20 RBP5 CFAP20 FGFBP1 PTP4A1 MKLN1 CCND1 GLTP PDCL3 HMGCS1 RAB3GAP2 DHX29 FLCN ATP11A ABCA5 TUB PLEKHH3 ARHGAP1 MED4 PDZD8 MRPL40 LAP3 ARIH2 SELENOK GADD45B NUDT21 PXN PTPN1 HNRNPD TARS1 ARMC8 KRT19 NUBP2 NR2F2 SERPINE2 YY2 PAPPA KIFBP NDUFA5 NSUN2 NTRK2 DLG5 LAMTOR2 PENK OTULIN CETN3 HDGF AIMP2 YPEL1 TGIF1 NOL12 ALKBH3 YTHDF2 TMPRSS9 SPTBN1 CDH1 GNA13 RASGEF1B EIF4G1 NTN4 FBXO2 MEX3A MIDEAS SLC52A3 LRP11 RPS19BP1 COL14A1 MBNL3 ST14 SBF2 LSM8 SSRP1 THOP1 DCLRE1A UBQLN4 PGK1 KIFC3 FASTKD4 RPA2 LSG1 RPP25L RGS11 KCNJ16 CHD5 LITAF MED10 UBE2J2 GLO1 TOMM6 POFUT1 SOX10 PAPSS1 DUSP10 FZD8 EIF4A2 MBNL1 RBM25 MIF ABHD5 PIK3CA UTP15 PA2G4 INO80 DDX18 LY75 EIF1AY ATP6V1D GAS2 SMS TARDBP PDE6D RPL37 EAPP TCF24 SSB APPBP2 SDC3 AVP OTOA DCAF5 CASTOR2 WASHC2C TRPM7 ANP32B TRAPPC6B RRAGD AAGAB AGFG1 CYP4V2 UCK2 PPM1H RYR2 PAICS CLASP1 BRD1 EIF3J ATF3 CBLL1 MRPL50 MBOAT2 SUPT4H1 THAP5 OAZ2 ZMYND19 CGNL1 SMAD6 HNRNPM CHGB DDX52 AP4E1 TIMP3 HBEGF MFAP1 UQCR11 KCMF1 TRNT1 COX4I1 CDK5RAP2 CBX1 MMGT1 CD164 FREM2 NDUFA7 HES5 F2RL1 SLAIN2 NRF1 MTERF3 FCF1 RPS15A KLF8 MGAT3 N4BP2 XPA ZFYVE21 PHAX PLPP3 NPM3 TUBD1 BAG1 FKBP9 FOS TNFAIP8 VPS4B DDX19B PSMA7 CHIC2 PARG PPP1R15B KIAA1191 SLC68A1 MRPL35 WDR77 ANKRD12 IDI1 APOA1 WEE1 FARSA OSMR LARP1B PPP4R3A B3GNT2 IREB2 KRT14 WDR12 SSU72 NPTXR PTN DYNC1LI1 CCDC50 SZRD1 NFKBIB MYH9 ESF1 HSP90AA1 RPS20 FNTA ENTPD1 LONRF1 PPIA TNNC2 BET1 EZH2 MAFK ZFX HIGD2A EIF5B MRPL41 EPS15 MAP3K14 NOP16 PAWR FNBP1L GGNBP2 ARPC4-TTLL3 SETD7 ZMYND8 BCL6 ATXN1L UBL7 CTTN NFS1 COX7A2 ZNF512 SYNCRIP PUS7 ITGAV NUTF2 DNAJB9 SNRPC TBPL1 SHB HEY2 ARHGEF6 TAF9 TTLL10 AMPD3 STK40 RANBP9 CCSAP TMCO1 EMG1 HSPD1 NARS1 RRP15 EIF4E EHD2 NCAN PIGF DPF3 OLA1 MPZL1 MAPRE1 DTNBP1 TMEM258 FNDC3A ACY1 ASAP1 RIPK3 EYA3 P4HB LYAR ARPC1A ZNF326 RSL24D1 TNNC1 THBS1 EPC2 GFOD1 SMYD2 SLC44A3 PSME3 THRB SQLE ATAD3A EIF3D ADH5 SMTNL2 TULP4 SACK1H AKAP17A PDZD11 FDFT1 SUMF1 TP53BP2 PWP1 TIMM10 CCM2 GPT2 PPAT ANGPTL2 CALB2 SPAG9 SMIM14 NPPC BTAF1 MTF1 EEF1G SOX5 MYRIP FCHSD2 HEATR5A SRA1 EHD3 E2F6 PMP2 RRS1 SVBP NFKBIA CYP24A1 PARD6B EDN2 COL5A1 UFD1 ARPC3 NFU1 NFRKB SMIM7 MACROD2 GGT1 RCAN2 TPP1 ISM1 USP1 HSPA5 CCT7 STC1 SNRNP25 GATAD1 CDV3 STARD5 SORBS1 PPIG NMU GNPAT BRD8 RBM19 NUDT16L1 ID3 EIF6 CALB1 GOLM1 GNL3 ATP2B4 FBXO9 DIO2 MTUS1 CLDN8 RILPL2 PPIB ZNF706 CSRP2 C2CD4A SELENOH TUFT1 SF3B6 SNRPF MRPS26 NR1D2 HHATL RNF141 CDH8 SLC27A1 EIF2B3 SERPINF2 TMPRSS13 DCAF13 FAM89A UTP3 HADH DNAJA2 MYBBP1A GPX4 EIF2S1 TRIO EEF1A2 EIF2B2 PSMD14 PITPNB CLIC5 CCNB2 DDX21 COPG2 CDCA4 RNASEH1 WNK2 ACAT1 EIF3A GTF3C6 OXR1 ITPA RCL1 POLR2I MED7 ZNF622 NAA15 OTOGL ACAD9 PRLR MAGOH MYOF TCF12 ZNF451 TADA1 FUT8 MYC TMEM41A ZC3H7B SDHB GOSR1 GRIPAP1 PHKB NEBL LMNB2 GGH TPMT AGRN NEO1 DBI SMARCE1 ERN2 CCDC137 PHF20L1 CUL1 DDX10 FBXO22 VPS13D IDE SURF2 FTSJ3 U2AF1 URI1 ADGRG1 GATA2 NUP160 SLC25A24 PELO C6orf58 FTCD SPOPL RPS6 MCRS1 GLRX2 POC1A RBM6 TMEM41B PFN2 UBE2B ZBTB37 PRKCI FTH1 YTHDF3 USP37 COL9A3 CNOT6L MSN AMOTL2 PSMD12 TPM1 IFFO2 G0S2 ARHGDIB ATP6V0B SEH1L RPL7L1 KPNA1 BRI3 RRP12 TIMM23B SYF2 NOP58 CCT2 WWC1 LPIN1 SETD5 ZMPSTE24 STYX TMEM115 PES1 SLC1A3 UBE2N C1D RAB30 STUB1 BRD2 CIAPIN1 LAMP1 TLCD4 ATG13 INPP5F SYNGR2 SERF2 CASP8AP2 TMA16 LARP1 TDRD3 PBX1 DHX15 ALG2 SETBP1 CAPN2 TSPAN3 RTCA TAX1BP3 ZBTB2 CD99 ROMO1 EFR3A CEBPG NRBP1 SPPL3 BCAP29 USP10 MRPL9 VTI1B GFPT2 ETV3 DCTN6 STARD9 IMP4 SEC22B TIMM10B RMND1 SRP14 DYNC1I2 SKIL SOS1 SEC13 FCHO2 PYCR1 PLPP1 AIMP1 SACK1D MAP2 GTPBP4 ITM2A NOC3L F3 GNL2 IARS1 SCAF11 KRT23 MAPK1IP1L FMN1 TSPAN13 LYRM4 ERCC5 GJB6 CD81 TM2D2 NUCKS1 FKBP3 SALL1 RAD9B TTC32 CBX7 ANAPC11 ASNS ZBTB41 TMBIM1 PRKAR2A CNIH4 CHM SEPTIN11 CFL2 YWHAH TMA7 BTBD2 RPS2 NAA25 HECTD1 SLC4A7 DPP9 ZDHHC3 HSPB9 JPH1 CLN8 ZFAND2A
Column: mmc4.xlsx-2vs7-gene

Paper: PMC9932131 (part 1 of 3)
